Paper: PMC6290074
Gene lists read by software from the paper's tables and supplementary files (Rummagene). Names were converted to human gene symbols, whatever the organism studied; row order is not kept.

Column: 41467_2018_7584_MOESM11_ESM.xlsx-Sheet1-Biological_adhesion
Caption: The differences in the leukaemic niche of NH**9**  Supplementary Data 9
Genes (33): CDH5, HBB, CXCL12, IL7R, ITGA9, TCF7, THEMIS, CDH16, STAB1, TNC, RAG1, SIGLEC8, CDH17, EBI3, SLAMF6, ITGAX, CCN2, EPHB1, ITGB5, LEF1, PCDH1, ITGA8, POSTN, DCHS1, BCAR1, COL6A1, BCL11B, RAG2, STAB2, NID1, ACTN2, IBSP, CD4

Column: 41467_2018_7584_MOESM11_ESM.xlsx-Sheet1-Tissue_Development
Caption: The differences in the leukaemic niche of NH**9**  Supplementary Data 9
Genes (32): TNNI1, PAX5, ACTN2, LEF1, WNT10B, MMP13, CCN2, ITGB5, EDNRA, COL6A1, HCN1, BCL11B, POSTN, ITGA8, STC1, ATP8A2, BFSP2, TNC, TCF7, HMGCS2, CNN3, NR2F2, HMGA2, IGFBP5, DCN, IBSP, CECR2, EMP1, DCHS1, COL27A1, WNT6, SEMA3A

Column: 41467_2018_7584_MOESM11_ESM.xlsx-Sheet1-Extracellular_structure_organization
Caption: The differences in the leukaemic niche of NH**9**  Supplementary Data 9
Genes (17): ITGA8, IBSP, ADAMTS5, ITGB5, ADAMTS4, DCN, NID1, COL27A1, ITGA9, ITGAX, TNC, COL6A1, MMP13, SPARC, CCN2, CRISPLD2, POSTN

Column: 41467_2018_7584_MOESM11_ESM.xlsx-Sheet1-Immune_system_process
Caption: The differences in the leukaemic niche of NH**9**  Supplementary Data 9
Genes (34): CD4, TCF7, BCL11B, TYROBP, GPR174, EBI3, ITGA9, EPHB1, THEMIS, BCAR1, VIPR1, FCAMR, LEF1, GZMA, SLAMF6, PDCD1, ABCC9, ANG, CDH17, CCL7, RAG2, BANK1, RAG1, VPREB1, RFTN2, LGALS1, WNT10B, CXCL12, IL7R, ITGB5, CHIT1, DAPK2, PAX5, ITGAX

Column: 41467_2018_7584_MOESM11_ESM.xlsx-Sheet1-Orphan_morphogenesis
Caption: The differences in the leukaemic niche of NH**9**  Supplementary Data 9
Genes (23): DCN, NKD1, ATP8A2, HCN1, MMP13, ITGA8, PAX5, EVL, IGFBP5, TNC, WNT6, ITGAX, TCF7, CCN2, COL27A1, WNT10B, SEMA3A, TNNI1, DCHS1, LEF1, BCL11B, STC1, EPHB1

Column: 41467_2018_7584_MOESM11_ESM.xlsx-Sheet1-Cellular_response_to_organic_substance
Caption: The differences in the leukaemic niche of NH**9**  Supplementary Data 9
Genes (33): IL7R, DPYSL3, RXRG, WNT6, ACTN2, TNC, WNT10B, SPARC, DCN, IL9R, PTGER2, CCN2, EBI3, LEF1, IBSP, LGALS1, EDARADD, CDH5, CCL7, HNF4A, HMGCS2, HCN1, IGFBP5, BCAR1, ITGAX, ITGB5, NR2F2, LIN28B, COL6A1, TCF7, POSTN, CXCL12, STC1

Column: 41467_2018_7584_MOESM11_ESM.xlsx-Sheet1-Response_to_external_stimulus
Caption: The differences in the leukaemic niche of NH**9**  Supplementary Data 9
Genes (31): CHIT1, STAB1, EDNRA, TNC, LIPG, ANG, CCL7, HMGA2, SPARC, ETV1, CD4, PTGER2, ABCC9, SEMA3A, DCN, ITGA9, CHST3, EPHB1, CXCL12, STC1, LEF1, HMGCS2, ATP8A2, BCL11B, MMP13, POSTN, STAB2, ADAMTS5, EVL, PTGIR, BCAR1

Column: 41467_2018_7584_MOESM11_ESM.xlsx-Sheet1-Cell_proliferation
Caption: The differences in the leukaemic niche of NH**9**  Supplementary Data 9
Genes (20): NES, FSCN1, STC1, BCAR1, CCN2, IL9R, WNT10B, EPHB1, FGF13, LRP1, IL7R, EBI3, LEF1, RAG2, SLAMF6, IGFBP5, EDNRA, EMP1, HMGA2, LIPG

Column: 41467_2018_7584_MOESM11_ESM.xlsx-Sheet1-Regulation_of_cellular_component_movement
Caption: The differences in the leukaemic niche of NH**9**  Supplementary Data 9
Genes (21): LRP1, IGFBP5, BCAR1, LEF1, MMRN2, NKD1, SPARC, CCL7, DCN, EVL, STC1, GCSAM, CXCL12, DPYSL3, SEMA3A, AMOTL1, DAPK2, CHST3, EDNRA, NR2F2, POSTN

Column: 41467_2018_7584_MOESM11_ESM.xlsx-Sheet1-Cell-cell_adhesion
Caption: The differences in the leukaemic niche of NH**9**  Supplementary Data 9
Genes (19): THEMIS, BCL11B, DCHS1, EBI3, CD4, TCF7, ITGB5, SLAMF6, CDH17, ITGA8, CDH5, RAG1, ITGAX, RAG2, IL7R, LEF1, PCDH1, CDH16, HBB

Column: 41467_2018_7584_MOESM10_ESM.xlsx-Sheet1-Small_molecule_metabolic_process
Caption: leukaemias using a cutoff of LFC ≥1.5 and q-value of <0.05, a total of 3**8**  Supplementary Data 8
Genes (18): AKR1C1, PGM5, EXTL1, PDE3B, GALM, ABCA1, ENO2, MAGI3, DPYS, IL4, CYP4F22, AGMAT, DHCR24, SLC7A8, SCD, FAAH, AFP, HNMT

Column: 41467_2018_7584_MOESM10_ESM.xlsx-Sheet1-Response_to_endogenous_stimulus
Caption: leukaemias using a cutoff of LFC ≥1.5 and q-value of <0.05, a total of 3**8**  Supplementary Data 8
Genes (16): DAB2IP, ABCA1, ACR, IGF1R, SLC18A2, PDE3B, BMPR2, AKR1C1, ADCYAP1R1, FBN1, PKD1L1, DHCR24, HNMT, GALNT3, CALCA, GABBR1

Column: 41467_2018_7584_MOESM10_ESM.xlsx-Sheet1-Regulatlion_of_phosphorus_metabolic_process
Caption: leukaemias using a cutoff of LFC ≥1.5 and q-value of <0.05, a total of 3**8**  Supplementary Data 8
Genes (16): IGF1R, BMPR2, IL4, ABCA1, ADCYAP1R1, ACR, RBPMS, DOCK7, SORBS3, CCDC8, MAGI3, DAB2IP, CALCA, CLCF1, HRH4, GABBR1

Column: 41467_2018_7584_MOESM10_ESM.xlsx-Sheet1-Regulation_of_camp_metabolic_process; 41467_2018_7584_MOESM10_ESM.xlsx-Sheet1-Regulation_of_cyclic_nucleotide_metabolic_process
Caption: leukaemias using a cutoff of LFC ≥1.5 and q-value of <0.05, a total of 3**8**  Supplementary Data 8
Genes (5): CALCA, GABBR1, ABCA1, ACR, ADCYAP1R1

Column: 41467_2018_7584_MOESM10_ESM.xlsx-Sheet1-Lipid_metabolic_process
Caption: leukaemias using a cutoff of LFC ≥1.5 and q-value of <0.05, a total of 3**8**  Supplementary Data 8
Genes (12): AFP, PIK3C2B, DHCR24, ABCA1, SCD, ST6GALNAC1, AKR1C1, SPTSSB, IL4, FAAH, PIK3C2G, LPA

Column: 41467_2018_7584_MOESM10_ESM.xlsx-Sheet1-Regulation_of_transport
Caption: leukaemias using a cutoff of LFC ≥1.5 and q-value of <0.05, a total of 3**8**  Supplementary Data 8
Genes (15): IL4, DAB2IP, CACNA2D3, SERPINA10, GABBR1, ADCYAP1R1, CALCA, RIMS2, DAPK1, IL18R1, RBPMS, GPHA2, HNMT, ABCA1, SLC18A2

Column: 41467_2018_7584_MOESM10_ESM.xlsx-Sheet1-Neurogenesis
Caption: leukaemias using a cutoff of LFC ≥1.5 and q-value of <0.05, a total of 3**8**  Supplementary Data 8
Genes (13): ZNF521, CLCF1, DOCK7, DAB2IP, NKD1, SEMA3A, MYCN, MCF2, BMPR2, SLC4A10, ARX, PRKG1, RIMS2

Column: 41467_2018_7584_MOESM12_ESM.xlsx-Sheet1-Biological_adhesion
Caption: and 218 upregulated in NH9>52W leukaemic cells. Comparing LSK3W with LSK>52W a total of **10**  Supplementary Data 10
Genes (66): ESAM, CDH8, CCN1, GATA3, RORC, PCDHA2, IL7, TMEM47, EPCAM, SCARF1, ITGB3, LAMA5, PCDHA9, ITGA3, FEZ1, RGMB, EPHA4, DSP, EPHA2, PCDHAC2, EMP2, SLAMF1, SORBS2, DSC2, TNFSF4, LAMA4, PCDHA8, FAP, MMRN1, PTPRK, CDH22, SELP, BOC, JAM2, FAT1, IGSF11, THBS1, CNTN1, EFNA1, COL4A6, TACSTD2, DDR1, NFASC, CYP26B1, PCDHA13, PCDHA4, VWF, SSPN, DSG2, ROBO2, PCDHA11, PCDHA10, FZD8, FAT2, PTPRU, PCDHA3, TPBG, PCDHAC1, NCAM1, FAS, EFS, DLG5, PKP2, CADM3, COL16A1, IGSF9B

Column: 41467_2018_7584_MOESM12_ESM.xlsx-Sheet1-Tissue_development
Caption: and 218 upregulated in NH9>52W leukaemic cells. Comparing LSK3W with LSK>52W a total of **10**  Supplementary Data 10
Genes (79): CC2D2A, ITGB3, EDA2R, DSP, KDR, HOXB2, RIPK4, RAB13, SEMA7A, ARHGEF26, WNT5A, COBL, DACT2, ITGA3, EVC, ROBO2, TMEM100, PKP2, RORB, SOX6, GATA3, MYO1E, DDR1, COL11A1, DLG5, RYR2, PTN, NUPR1, FN3K, DUSP4, RORC, LAMA5, EPHA2, SEMA3F, TBX4, EDAR, TCF15, TGM2, SHROOM3, WWTR1, GDF3, MYLK, RARB, LDB2, SORBS2, FZD3, HOXC4, ISL1, USP13, JAG1, EPHA4, SOX18, TACSTD2, ID4, CYTL1, EFNA1, CES1, OVOL2, SFRP1, CYP26B1, TSPAN12, KDF1, HOXB3, MGP, MYH14, AKR1C1, DSG2, TBX1, SOX8, HOXB5, BDH2, BMP4, CCN1, STC2, FHL2, TIE1, CSGALNACT1, BMPR1A, EPCAM

Column: 41467_2018_7584_MOESM12_ESM.xlsx-Sheet1-Regulation_of_multicellular_organismal_development
Caption: and 218 upregulated in NH9>52W leukaemic cells. Comparing LSK3W with LSK>52W a total of **10**  Supplementary Data 10
Genes (81): DNM3, KDR, IL7, WWTR1, CCBE1, F2, PLCB1, BMPR1A, FEZ1, TACSTD2, EFNA1, TPBG, THBS1, PHLDB2, FAS, TIE1, CYSLTR2, CYP26B1, DIXDC1, SEMA7A, TBX1, LAMA4, HOXB3, ADGRB2, TNFSF4, PTN, WASF3, DRAXIN, SCRT2, PSMA8, COBL, PRKCZ, GPR173, EPHA4, NUPR1, CCN1, EPHA2, RBFOX2, LRRN1, PRKD1, MGP, TNFSF13, OVOL2, KDF1, RARB, RGN, CUX2, ISL1, KANK1, EMP2, TGFB3, TSPAN12, JAG1, TRPC6, GDF3, SYT3, WNT5A, MAP1B, TMEM100, SEMA3F, GATA3, MEIS2, HOXB7, SCIN, LAMA5, CHRNA7, ITGA3, ID4, SOX8, BMP4, SCARF1, SFRP1, HOXB8, EFEMP1, SOX6, CNTN1, PAK3, SDC2, PLXNA4, FZD3, ROBO2

Column: 41467_2018_7584_MOESM12_ESM.xlsx-Sheet1-Regulation_of_cell_differentiation
Caption: and 218 upregulated in NH9>52W leukaemic cells. Comparing LSK3W with LSK>52W a total of **10**  Supplementary Data 10
Genes (74): KDR, FEZ1, APOB, GATA3, TACSTD2, PRKCZ, PLXNA4, SOX8, ROBO2, NEK5, CLU, HOXB8, PHLDB2, PKP2, CYP26B1, RORC, RORB, HOXB3, MAP1B, PTN, AGTR1, KANK1, SFRP1, F2, CCN1, WWTR1, IL7, SYT3, GDF3, DIXDC1, CUX2, FZD3, BMP4, RARB, ISL1, GPR173, BMPR1A, CNTN1, DNM3, SOX6, LGALS12, BOC, PLCB1, MEIS2, PAK3, TGFB3, SDC2, EFEMP1, SEMA3F, EFNA1, EPHA4, TNFSF4, SCIN, WNT5A, FAS, TMEM100, OVOL2, TBX1, SCARF1, ITGA3, SEMA7A, EMP2, COBL, ITGB3, JAG1, RUNX1T1, SCRT2, KDF1, ID4, RBFOX2, TRPC6, DRAXIN, PRKD1, LTBP4

Column: 41467_2018_7584_MOESM12_ESM.xlsx-Sheet1-Cell_development
Caption: and 218 upregulated in NH9>52W leukaemic cells. Comparing LSK3W with LSK>52W a total of **10**  Supplementary Data 10
Genes (71): EPHA2, CCN1, RAB13, ITGB3, TMEM100, CFTR, PLXNA4, ARHGEF26, RARB, ISL1, CNTN1, GDF3, SOX18, MYO1E, UGT8, COBL, CNGB1, SPO11, KDF1, SDC2, RBFOX2, OSBP2, RORB, DPY19L2, SORBS2, SCARF1, GATA3, NR4A2, SFRP1, FZD3, BMP4, SHROOM3, PRKCZ, LDB3, WNT5A, ID4, SEMA3F, TBX1, FHL2, EFNA1, EPHA4, MAP2, BMPR1A, CLU, ROBO2, JAG1, SOX6, PTPRK, PAK3, MAP1B, KRT8, FAS, SEMA7A, COL11A1, DRAXIN, NFASC, OVOL2, LRRN1, ZMYND15, LAMA5, FEZ1, BOC, TCF15, NDRG1, SOX8, TULP1, DACT2, ANK3, DHH, WASF3, NCAM1

Column: 41467_2018_7584_MOESM12_ESM.xlsx-Sheet1-Positive_regulation_of_multicellular_organismal_process
Caption: and 218 upregulated in NH9>52W leukaemic cells. Comparing LSK3W with LSK>52W a total of **10**  Supplementary Data 10
Genes (72): WWTR1, ZBP1, TPBG, KDR, LRRN1, ADGRB2, TACR1, SCIN, FEZ1, SLAMF1, PRKCZ, FZD3, PAK3, CYP26B1, WNT5A, ROBO2, WASF3, ITGA3, CLU, EPHA2, ABAT, MAP1B, RARB, PDE9A, SELP, SMTNL1, TGFB3, CHRM3, IL7, KDF1, PAWR, SCARF1, PHLDB2, GHR, THBS1, GATA3, BMPR1A, PLS1, PTN, CHRNA7, CUX2, CYSLTR2, TRPC6, TMEM100, JAG1, TBX1, CNTN1, PRKD1, EPHA4, SEMA7A, CHRNB4, TNFSF4, SLC6A3, RYR2, ID4, SOX8, BMP4, COBL, CCBE1, LAMA5, SOX6, ITGB3, SYT3, F2, PLCB1, CLEC9A, SLC1A1, TNFSF13, OVOL2, CCN1, ISL1, HOXB7

Column: 41467_2018_7584_MOESM12_ESM.xlsx-Sheet1-Regulation_of_transport
Caption: and 218 upregulated in NH9>52W leukaemic cells. Comparing LSK3W with LSK>52W a total of **10**  Supplementary Data 10
Genes (80): CNTN1, MYLK, RGN, ANO9, PKIA, CDKL2, PLA2G1B, PCLO, EDAR, KCNIP3, CACNG7, REEP2, THBS1, GATA3, ZNF205, TULP1, KANK1, STON2, RYR2, SYTL5, TCAF2, TRPV3, STXBP6, ISL1, TNFSF4, CADPS2, SYT9, PKP2, SEPTIN5, SLC38A3, TRPC1, CHRNB4, KCNN2, KCNQ3, PLCB1, STON1, SPINK2, TC2N, MAP1B, TACR1, BMPR1A, KCNQ4, FHL1, CPLX2, TMEM102, NR1H4, KCNS1, KCNB2, C4A, AGTR1, PROM2, CLEC9A, SYT3, WWTR1, F2, SFRP1, CDC50B, ITGB3, PRKCZ, ABAT, STC2, CRACR2B, CFTR, BTN2A2, STXBP4, PRKD1, TGFB3, TCAF1, SCIN, WNT5A, UNC13B, BMP4, SLAMF1, SYT15, KCNH7, TRPC6, PAWR, KISS1R, CACNA1B, ANK3

Column: 41467_2018_7584_MOESM12_ESM.xlsx-Sheet1-Organ_morphogenesis
Caption: and 218 upregulated in NH9>52W leukaemic cells. Comparing LSK3W with LSK>52W a total of **10**  Supplementary Data 10
Genes (54): TMEM100, HOXB8, MGP, TCF15, LRIG3, TMIE, HOXC4, RARB, JAG1, BMPR1A, WWTR1, OVOL2, COL11A1, TGM2, CYP26B1, BMP4, RYR2, LAMA5, SOX8, SOX18, CCN1, DDR1, IL7, TBX1, TBX15, HOXB3, TGFB3, CSGALNACT1, EFEMP1, HOXB7, DLG5, MYLK, FHL2, HOXB5, TULP1, EFNA1, HOXB2, ISL1, PKP2, EPHA2, ID4, FHL1, WNT5A, RORB, TACSTD2, EDAR, PTN, KCNQ4, TSPAN12, DSP, TBX4, GATA3, SFRP1, FZD3

Column: 41467_2018_7584_MOESM12_ESM.xlsx-Sheet1-Positive_regulation_of_developmental_process
Caption: and 218 upregulated in NH9>52W leukaemic cells. Comparing LSK3W with LSK>52W a total of **10**  Supplementary Data 10
Genes (61): CCN1, JAG1, CLU, THBS1, RARB, SLC6A3, FZD3, IL7, CNTN1, ROBO2, GATA3, SOX6, CCBE1, WASF3, TMEM100, CHRNA7, TRPC6, CYP26B1, TACSTD2, AGTR1, SEMA7A, BMPR1A, GHR, PLS1, PTN, PAK3, BOC, KDR, ID4, PLCB1, SOX8, CYSLTR2, ADGRB2, APOB, TPBG, PRKD1, TNFSF13, NEK5, ITGA3, SFRP1, HOXB7, TGFB3, TNFSF4, CUX2, FEZ1, PRKCZ, SCIN, LRRN1, BMP4, SYT3, COBL, MAP1B, OVOL2, TBX1, WWTR1, WNT5A, PHLDB2, KDF1, ISL1, EPHA4, SCARF1

Column: 41467_2018_7584_MOESM12_ESM.xlsx-Sheet1-Embryo_development
Caption: and 218 upregulated in NH9>52W leukaemic cells. Comparing LSK3W with LSK>52W a total of **10**  Supplementary Data 10
Genes (54): TMEM100, TGFB3, BMP4, COBL, APOB, GDF3, HOXB3, KCNQ4, EPHA2, KRT8, TIE1, GATA3, FZD3, RARB, ITGA3, HOXB8, TMIE, CXXC4, KIAA1217, EFEMP1, FAS, CYP26B1, LRIG3, SFRP1, TBX15, TBX4, SOX18, WNT5A, KDR, RYR2, EFNA1, CC2D2A, MYO1E, SOX8, HOXB9, HOXB5, HOXC4, DUSP4, HOXC6, LAMA5, TCF15, ITGB3, SHROOM3, ISL1, HOXB2, HOXB7, TBX1, KDF1, CCN1, COL11A1, OVOL2, BMPR1A, SOX6, SEMA3F

Column: 41467_2018_7584_MOESM9_ESM.xlsx-5D-Immune_system_process
Caption: identified (Fig. 5b)—236 upregulated in LSK3W and 802 upregulated in LSK>52W leukaemic cells. Only **7**  Supplementary Data 7
Genes (22): SH2D6, HLA-DMA, ITGB3, CD48, LY86, BPI, IRF8, TNFRSF13B, POU2F2, NCKIPSD, ABCB1, PRR5, SLC7A7, TICAM2, INPPL1, ADGRE1, EDNRB, TNFSF12, STING1, CX3CR1, CD180, CTSH

Column: 41467_2018_7584_MOESM9_ESM.xlsx-5D-Cellular_response_to_Organic_Substance
Caption: identified (Fig. 5b)—236 upregulated in LSK3W and 802 upregulated in LSK>52W leukaemic cells. Only **7**  Supplementary Data 7
Genes (21): SERPINF1, STING1, TICAM2, TNFRSF13B, TNFSF12, P2RY6, CX3CR1, SLC2A5, GDF9, IL10RA, EHD4, SCARB1, HPGD, CD180, PIK3C2A, IRF8, CTSH, EDNRB, RGMA, NR0B2, CAPN2

Column: 41467_2018_7584_MOESM9_ESM.xlsx-5D-Response_to_oxygen_containing_compound
Caption: identified (Fig. 5b)—236 upregulated in LSK3W and 802 upregulated in LSK>52W leukaemic cells. Only **7**  Supplementary Data 7
Genes (18): GLRA3, CX3CR1, CTSH, SDK1, CD180, INPPL1, P2RY6, SLC2A5, SERPINF1, TICAM2, PIK3C2A, CAPN2, IRF8, IL10RA, SCARB1, EDNRB, NR0B2, RGS10

Column: 41467_2018_7584_MOESM9_ESM.xlsx-5D-Positive_regulation_of_multicellular_organismal_process
Caption: identified (Fig. 5b)—236 upregulated in LSK3W and 802 upregulated in LSK>52W leukaemic cells. Only **7**  Supplementary Data 7
Genes (17): EDNRB, ITGB3, TNFSF12, SCPEP1, CX3CR1, NAP1L2, CTSH, STING1, IRF8, PLXNB2, ZEB2, HPSE, TICAM2, SCARB1, NCKIPSD, DISC1, SERPINF1

Column: 41467_2018_7584_MOESM9_ESM.xlsx-5D-Regulation_of_neuron_differentiation
Caption: identified (Fig. 5b)—236 upregulated in LSK3W and 802 upregulated in LSK>52W leukaemic cells. Only **7**  Supplementary Data 7
Genes (11): SERPINF1, EDNRB, NAP1L2, PLXNB2, ZEB2, SEMA4C, MYCL, CDK5RAP1, NCKIPSD, DISC1, SDK1

Column: 41467_2018_7584_MOESM9_ESM.xlsx-5D-Small_molecule_metabolic_process
Caption: identified (Fig. 5b)—236 upregulated in LSK3W and 802 upregulated in LSK>52W leukaemic cells. Only **7**  Supplementary Data 7
Genes (18): APOF, AK8, CNDP2, UPB1, SLC7A7, AHCYL2, NR0B2, CKB, KMO, GAMT, HPGD, CLN8, INPPL1, PLD4, CDS1, SCPEP1, HPSE, SCARB1

Column: 41467_2018_7584_MOESM9_ESM.xlsx-5D-Regulation_of_nervous_system_development
Caption: identified (Fig. 5b)—236 upregulated in LSK3W and 802 upregulated in LSK>52W leukaemic cells. Only **7**  Supplementary Data 7
Genes (12): PLXNB2, NCKIPSD, MYCL, CDK5RAP1, DISC1, ZEB2, NAP1L2, SDK1, SERPINF1, EDNRB, SEMA4C, CX3CR1

Column: 41467_2018_7584_MOESM9_ESM.xlsx-5D-Immune_response
Caption: identified (Fig. 5b)—236 upregulated in LSK3W and 802 upregulated in LSK>52W leukaemic cells. Only **7**  Supplementary Data 7
Genes (14): SH2D6, HLA-DMA, CD180, BPI, IRF8, POU2F2, CTSH, TNFSF12, LY86, TNFRSF13B, ADGRE1, STING1, CX3CR1, TICAM2

Column: 41467_2018_7584_MOESM9_ESM.xlsx-5D-Cellular_response_to_oxygen_containing_compound
Caption: identified (Fig. 5b)—236 upregulated in LSK3W and 802 upregulated in LSK>52W leukaemic cells. Only **7**  Supplementary Data 7
Genes (12): SCARB1, RGS10, SLC2A5, CAPN2, EDNRB, SERPINF1, IRF8, CD180, PIK3C2A, TICAM2, CX3CR1, P2RY6

Column: 41467_2018_7584_MOESM9_ESM.xlsx-5D-Regulation_of_multicellular_organismal_development
Caption: identified (Fig. 5b)—236 upregulated in LSK3W and 802 upregulated in LSK>52W leukaemic cells. Only **7**  Supplementary Data 7
Genes (17): CTSH, TNFSF12, PLXNB2, CX3CR1, GDF9, CDK5RAP1, MYCL, EDNRB, PRDM16, SERPINF1, HPSE, SDK1, DISC1, NCKIPSD, NAP1L2, ZEB2, SEMA4C
